Paper: PMC7501260
Source: Rummagene, which extracts columns of genes from supplementary tables. Genes are given as human symbols even where the study used another organism, and not in the table's order.

Column: 41598_2020_Article_72275.nxml--Intercept_and_variable
Caption: expression of IL-4, the expression of IL-10, the expression of IL-17A, the expression of IL-**2**  Predictive factors for bleeding risk in ITPβIFN-γIL-4IL-10IL-17AIL-22TGF-βPLTTime
Genes (5): IL10, IL22, IL4, NAAA, IL17A
